Source: Rummagene, which extracts columns of genes from supplementary tables. Genes are given as human symbols even where the study used another organism, and not in the table's order.

Genes (1309): COL4A1, ACADSB, DUSP12, COL18A1, TUT7, BUB1B, APOL1, EGR1, EGLN1, SLC16A10, UPF3B, TAT, SLC6A13, CYP4F11, GADD45G, STIL, MAD2L1, TMEM45A, DIO1, TMED3, ATP6V1C1, LILRB5, CTBS, SLC38A6, GRHPR, KDM5B, RCL1, GPD1, PDGFC, RGS5, TRMT112, GLRX2, MAN1C1, SLC4A4, BTG3, SQLE, PDZK1, LMNA, RBBP8, RELN, IL7R, CSF1R, PHYH, TP53BP2, SULT2A1, AKR7A3, CRHBP, PRODH2, ACBD3, XPO1, SLC22A1, MAT1A, TMCO1, CCT5, BAAT, VPS72, CENPE, CNOT6, TK1, PTRH2, PDSS1, ALPL, CENPF, ALDOB, TOMM40, RPL39L, JUNB, CHI3L1, MYL6B, TSNAX, PSMD1, MCM4, NR1I2, DHTKD1, STARD5, PPARGC1A, SERPING1, ARG1, CREB3L2, KNG1, RAN, CBX1, HMGCL, HAMP, MARCO, CYP3A43, SSR2, RNASE4, TFR2, SOCS2, DNM1L, RGN, E2F3, DCXR, SLC61A1, SRRD, CKS2, HMGN4, WDR26, CFI, RETREG1, TMEM14A, ADH1A, ACSL5, ACLY, PROM1, OTC, ARPC5, CRP, SPINK1, POLR2K, HCLS1, APCS, MMUT, HRG, XK, RPRD1A, CCL5, TKFC, GGH, GPM6A, TM4SF1, UBXN2B, FCGRT, ITIH1, STAM, AGL, MME, ID3, XDH, MFAP1, SYPL1, RFC1, SHBG, FCN2, CYP2A7, SLC28A1, SLCO2B1, C1QTNF1, PIK3C2G, PECR, HELLS, EHHADH, TXNRD1, NR3C2, MMP12, LAMA3, ACSL4, CCL20, ITGB3BP, AVPI1, CENPM, SLC6A16, COL15A1, SERPINI1, CLEC1B, RHOB, TNFSF4, PNMA1, GADD45A, GMPS, MGLL, S100P, F2, PTGDS, ENO3, SLC17A2, IGF2BP2, C8B, SLC39A14, ASPN, ELOC, AURKB, ADSL, FKBP11, CD46, LDB2, LYVE1, ALG6, LSM4, SFN, TMEM184B, MACROH2A1, DUSP9, CCDC86, DHODH, PABPC1, SLC17A3, SOX4, CDCA8, POLR2G, CD5L, MBL2, AR, UBAP2, FMO3, CYP4F2, ATIC, BBOX1, MASP2, BDH1, SRD5A1, C8G, ARMC6, ANG, ARSL, ADNP, LAMC3, VPS45, SPSB3, CKLF, GLA, ASF1A, IGF1, KLF11, EZH2, FZD6, PEX11B, CCT4, MYO10, PTTG1, NPC2, GABRP, KIF4A, YWHAZ, RCN2, GUCY1A1, RALA, NQO1, TRIP4, ASRGL1, SNRPG, CDC14B, POR, COBLL1, YEATS2, FCN3, LSM2, IGFBP1, PARP12, RBM42, PLCG2, C8A, PODXL, CAPG, FAM50A, GSDMB, ENTPD5, FLAD1, NEU1, FAH, CDK7, IPO7, CSE1L, ZNF143, TCEAL9, CDC123, POLE2, ADGRG6, CNGA1, EHD4, MCM7, OAT, ROBO1, UBR5, PC, PCOLCE, ADSS2, SLC25A15, TPD52L1, UBE2A, PEA15, C1QA, ZNF706, COMT, PRKAG2, CCL2, TMEM38B, MST1, RBP4, DKK1, SLC16A4, COG2, CCT2, NDC80, DLG5, GOLPH3L, FTH1, NPM1, CEP55, UBAP2L, CFHR4, SFRP5, SAP130, EPB41L4B, SFXN1, FGA, MEA1, CBS, NR4A2, ADH6, SLC16A2, HMGCR, CPD, SPCS1, SHPK, B3GAT1, SERPINB1, COLEC10, IL13RA2, SLCO1B1, GSTA4, SCRIB, ALDH6A1, FNDC4, NUAK1, CNIH4, CYP1A1, NCAPG, ADAMTSL2, MAPK9, PLCB1, PLVAP, KIF14, CA2, TYMS, KIF2C, LUM, UBE2Q1, NUP62, H2BC21, MACROD1, PAXIP1, ABCA8, TFRC, SNRPF, PTPRG, BHMT, SNRPD2, SDF2L1, SSR1, TDO2, TPX2, PDCD5, LPGAT1, BCAP31, NPC1, TACC2, NOL11, SINHCAF, ESM1, A2M, CYP27A1, EXPH5, MSRA, BDH2, ZWILCH, MARCKS, SLC10A1, PAMR1, ATAD2, CRNKL1, HAO2, NRAS, UGP2, AKR1C3, AASS, KNTC1, SLC38A4, CPEB3, KHK, GOT2, EHD3, HJURP, GATM, IL1RAP, RRP15, PFKFB1, AURKA, RABIF, INTS8, ADAM9, COPS5, CD163, CA5A, AADAC, AKR1C4, G6PC1, GTPBP4, PIPOX, HGS, MMP9, ASNS, ADH1C, SLC19A3, KIF11, FEN1, DNASE1L3, SH3YL1, CCDC25, NTF3, SERPINA4, C1QB, DNAJC12, PCK1, CAP2, MPDZ, CDC25B, DNAJB6, F7, FMO4, TUBG1, HGFAC, CIDEB, NAAA, GINS1, SUCLG2, CFD, ACADVL, SLC27A5, NME7, TUBB2A, CHST7, VSIG4, PXMP2, FAHD2A, CDC23, GOLM1, ASAP2, CXCL2, NUP85, AZGP1, JCHAIN, MTTP, HPR, SLC6A12, IQGAP2, ENPEP, CYP2B6, PON1, RMI1, HEY1, WSB2, GAS6, PLP2, MLLT11, CACYBP, ACOX2, APIP, HEBP1, SLC3A1, ENSA, TTK, ASS1, ECM1, LPCAT1, EIF3H, GLS2, FAAH, PSMC4, PEG10, FIBP, LHX2, OIP5, CETP, YY1AP1, FMO2, HSD17B6, LRRC1, HLF, TBCE, ECHDC2, HMGN1, HAGH, TOMM20, CDKN2C, STK39, DEK, ADGRA3, APOLD1, MRPL9, LYRM1, ADI1, CCNA2, ASPM, SLC38A2, ALDH1B1, PLSCR4, KIFC1, FBP1, TTR, IDI1, KLF9, ACAA2, EPRS1, MRPL42, AUTS2, RNF125, CUTA, RPL8, ANXA2, WDR12, RFX5, IRAK1, PLPPR1, AKR1D1, CCT6A, AQP3, GMNN, CD4, MNS1, ENPP2, ASGR1, FCGR2B, SIK1, BZW2, CKAP5, HSD17B2, POGK, ECM2, ZGPAT, RND3, EIF4A3, MYOM2, ZNF207, SHC1, P2RY13, DARS2, UXS1, RCAN1, CCN1, DYNC1H1, FABP1, CH25H, OPN3, CRISPLD2, RFXANK, TBCB, HMGB2, MFF, RRM1, TXN, ACBD4, PCYOX1, HPD, RPS6KC1, KLF2, G0S2, DHRS1, GNE, TRIM37, EEF1A2, ARMC1, UBA2, ECHS1, RUNDC3B, RFC3, CHST4, ITIH4, FOXM1, SPATS2, PAIP2B, UCHL5, GCGR, TPD52L2, LIPG, PDGFRA, FERMT2, SPTBN2, NPY1R, ERLIN1, ITGA6, VIL1, NUSAP1, BGN, SULT1A2, THY1, RAD51AP1, FDPS, ORMDL2, HAX1, NR1I3, SOX9, CETN2, RPN2, ABHD6, CUX2, TPRKB, RPLP0, HLTF, GGT5, TRIP13, PRIM1, C7, MT1M, MLYCD, SLC23A2, USP1, NDRG1, PROS1, FNBP1L, CYP26A1, PLPP3, IVD, AGPAT2, VBP1, LAPTM4B, RFC4, ANGPTL3, GOT1, LYZ, HSPA14, ADAR, RAB22A, GPNMB, RAB17, PCNA, TMT1A, GHR, TMEM14B, CFL1, DLGAP5, GBP1, CPS1, MMD, GLUD1, CS, DDX10, HSD11B1, KLRB1, ETFDH, NARF, PPOX, MCM2, YWHAH, AHSG, DLK1, LAGE3, ETNK2, PIGT, SF3B4, TBC1D16, ATP1A1, AGXT, GCH1, SLC1A4, PLG, HMGB3, UBE2E1, NSUN6, PMF1, ANPEP, SERPINF2, GBP2, UBE2S, REG3A, KIF20A, TMEM106C, CALU, FASTKD3, G6PD, SEC24B, FANCG, BST2, HSPH1, MID1IP1, METTL13, MAP4K4, ALDH2, ODC1, STAB2, ZBTB16, RAB26, MCM3, DTYMK, MYLK, CDK4, ARPC3, TCFL5, DNAAF5, OGDHL, LIME1, C9, GRAMD1C, ASAP1, GAMT, PSMD10, ID2, PRMT3, CYP2J2, NCSTN, GCKR, ZCCHC24, PIR, PPARG, PIGC, DLAT, HAL, PALLD, FETUB, ITGAV, SNRPB, TRIM22, TKT, CAPN3, SERPINC1, IMPDH2, AGBL5, ASPH, CYC1, GSTZ1, SLC27A2, GJA1, ATP1B3, TMEM47, SPRY2, SMG5, RBBP7, GREM2, ANXA10, BLM, KBTBD11, FBLN5, RUSC1, SLC46A3, LECT2, PAPSS1, CD24, CTSO, PSME3, SPAG5, SNRPE, SLC17A1, ALDH4A1, DTL, CYP2C19, SATB1, CD1D, ANK3, APOA1, AFP, BUB3, ABCA6, CLDN10, ENAH, PAFAH1B3, RBP1, TAF2, CYP2E1, CYP2C9, SCAMP3, GSPT2, STIP1, VRK1, ACSL3, GPC3, SGCE, CBR4, SEC23B, AQP9, ACSL1, RALY, PROZ, ENPP4, XPOT, DYNLRB1, FAT1, UFD1, CD81, P3H2, DCN, ALDOA, EPHA2, GLDC, PIGF, NCAPG2, RDH16, DUSP6, MT1F, PSMD4, ACADS, HSPA13, LYRM4, MRPL24, MTR, NHP2, B4GALT3, GSTM2, COL4A2, NVL, CCND1, CLIC1, IER2, MUC13, BIRC5, UGT2B28, IL10RA, PRUNE1, PTH1R, CYFIP2, PROC, WFS1, ADK, SPP1, EFHD1, CDC7, CYP2A6, AFM, SAC3D1, PSMB5, ADRA1A, LY6E, CYP4F12, SRPX, MFAP4, MASP1, HPN, GSTA1, ARID3A, RPL30, CSTB, TIPIN, CYP17A1, ATF5, SERPINA5, UGDH, APOC3, UBE2C, HYOU1, CLN3, ZBTB20, TMEM147, SULT1C2, APOBEC3B, PON3, DBH, ETS2, HSP90AB1, BAG2, SERPINA3, CCL21, FABP5, EDNRB, ACO1, RIDA, DENND5A, NME1, SLC39A1, FGB, SAE1, CHCHD3, NDEL1, MRPL13, ACSM3, PPIA, NAP1L1, PBLD, RPP40, PDK4, GSTM1, F12, MPV17, NIT2, ACSM5, TRIM28, CDH19, GRB14, NUPR1, SMC4, IGF2BP3, ATP6AP1, ALDH1L1, GORASP2, TMEM185B, NAT2, HMMR, FGF21, FXN, F11, CPN2, CD34, KCNN2, CD69, TRIM24, IGFBP2, TGFBR3, PSD3, SLC35D1, AMT, CYP3A4, MCM6, OLFML3, HADH, DPYS, DNAJC9, LBR, CLGN, TMEM131L, TOPBP1, ANKRD27, UFC1, PLOD3, NT5DC2, GLYAT, MPZL1, APOF, MEP1A, PARP1, PPP1R1A, SUB1, ECT2, POP4, CISH, SLC22A7, PSMB4, MAPK6, DNAJC2, ANGPTL4, ELOVL2, BANF1, ASL, LPA, RBL2, ID1, CPN1, NECAB3, TRIB1, CANT1, PON2, IARS1, RAD51C, IFT52, TTC13, CDO1, KHDC4, HNRNPR, DSE, POLR3C, RNF187, SELENBP1, TMEM97, PSMD14, CYP3A5, CYP4F3, NEK7, PIK3R1, GNPAT, PUS7, NXT1, AHSA1, RRS1, FXYD1, GYG1, ZWINT, DNMT3L, SEC14L2, GBA3, KPNA2, ARPC1B, IL4R, TACC3, MXRA5, MT2A, RAMP3, JPT1, MOSPD1, TMEM100, IGFALS, CDA, DONSON, PRG4, IFITM1, PLEKHF2, STEAP1, LRRC42, TUBA1B, CPT2, HSPA4, SLBP, CD2AP, VNN1, SLC17A9, FOXO1, NUP205, CLEC4M, PSPH, HPGD, SLC2A2, RPS5, PIK3C2B, STAB1, ARPC1A, SDS, MKI67, MS4A6A, SPP2, ST3GAL6, CXCL12, HAT1, LGALS3, HGD, SERPINA10, SMC3, SNRPC, SLC38A1, NUP37, NPC1L1, GMFB, HP, TXNIP, MGMT, TUBA1C, LAMC1, RPRD2, CD14, TUBB3, SRD5A2, ACAA1, LCN2, GK, ABCB4, KIF15, IGSF3, FANCC, NTAQ1, CCL19, ANP32E, MAGEA12, DAO, ASGR2, MYO5C, H2AZ1, AKR1B10, NEB, ADH1B, MTX1, TTPAL, RNASEH2A, PDZK1IP1, QDPR, THBS4, INTS7, PTK2, NR0B2, GABARAPL1, GCDH, CTH, URB2, SAT1, NUP133, TAGLN2, TARBP1, TUBB, ENTREP3, FANCI, ECHDC3, GPT, PLAAT3, ADAMTSL3, PINK1, DPT, IER5, HYAL1, HPS5, CYP2C8, EGR2, CRYL1, MRS2, LASP1, PRKDC, DEFB1, KCND3, PIGV, COL5A2, LIPC, IGFBP3, CYP4A11, BASP1, COCH, PPP1CC, C6, PLAC8, CKAP4, HBB, PCOLCE2, ACADL, SUZ12, SMYD3, RAD21, DCK, DNMT1, ABCG2, MSH2, ALDH5A1, VIPR1, TOP2A, FAM13A, DAD1, AOX1, LCAT, SORD, DUSP1, HEATR1, SUOX, GZMK, C1RL, GRN, FAM20B, TNS2, GPAA1, NOL7, TSKU, CCNE2, HABP2, WASHC5, SKAP1, GNMT, N4BP2L1, AEBP1, UPB1, ZFP36, HMGCS2, MT1G, SNX27, SLC6A8, RACGAP1, PGM1, BMP2, HSPB1, NEK2, TROAP, HPX, SQSTM1, ADAMTS1, CAT, FOS, CHD1L, PSMD2, MAGEA6, PRCC, FTCD, CCL16, STEAP3, KLKB1, FYN, FXYD6, AZIN1, IGFBP4, IRF8, IARS2, ZMPSTE24, HAO1, AXL, CDC6, SULT1A1, GOLT1B, PCTP, TSPAN12, CEBPG, SNRPD1, PRSS8, BHMT2, C4BPA, SORL1, STT3A, FAM149A, KLHL2, CDH1, DYNLL1, FBL, PEMT, PAPSS2, GINS2, HOMER1, ABHD2, PCK2, C1R, USP3, ISG20L2, MAPRE1, SLCO1B3, SMAGP, AIDA, CP, NAE1, TUFT1, KMO, GNS, VPS54, NAT1, PSAT1, STMN1, GNB5, CCNB2, MELK, PUF60, BTBD3, F9, PHGDH, TPMT, BCHE, LHPP, RRAGD, ART4, CYP1A2, PRC1, MTHFD1, SLC1A1, CLDN15, CSAD, SLC1A2, SERPINA7, CDC37L1, TSC22D3, NEDD4L, CDKN3, SCG5, ANO1, DAP3, RPS21, ASPA, CYP2C18, NDRG2, PBK, ITGB1BP1, ALDH8A1, COLEC11, CTSA, ABCC4, ZNF217, NUP107, SLC25A20, CPB2, ACACB, ACADM, FOSB, TMPRSS6, GPSM2, S100A10, MCM5, PDGFA, PHLDA1, SLC47A1, CDCA3, SRM, DBF4, KCNJ8, ALDH18A1, SLC66A2, CFP, TP53I3, ABCG5, PDIA6, ACTL6A, AGTR1, ABLIM3, CKAP2, CES2, MT1E, ASF1B, SLC37A4, MT1X, SEC61G, HERC5, LMNB1, EPHX2, LPIN2, PZP, CANX, TM9SF1, GYS2, CKS1B, VNN2, GADD45B, ACAT1, BCKDHB, C1S, XAF1, MDK, PPL, CYP39A1, SCP2, TOX3, TXNDC9, IFIT1, GGPS1, ILF2, BARD1, CCNB1, PMPCA, ABAT, PCLAF, SORBS2, SULT1E1, RRM2, CDC20, GNPDA1, LRRC59, PDE2A, RGL1, NUP155, ALAS1, CCNE1, CXCL14, UGT2B15, HAAO, PPP4R1, PTGES3, OLA1
Column: cbm-39-cbm220421-s002.txt--gene

Genes (47): UGT2B15, CLDN15, TMEM14A, HRG, MASP2, HGD, EHHADH, GNMT, BHMT, SPP2, FABP5, PIPOX, HEY1, BZW2, IFIT1, MMP12, HSD17B6, AGXT, ACADM, FAM13A, PINK1, KNG1, DLG5, DKK1, SUOX, SPP1, DHRS1, DUSP9, SINHCAF, CNGA1, NR1I3, CAT, SLC38A1, MARCKS, CYP4A11, CYP2C8, FMO4, ABCG5, SOX4, APOC3, SLC2A2, SULT2A1, GSTA1, S100P, SERPINC1, HMGCS2, ERLIN1
Column: cbm-39-cbm220421-s003.txt--id

Paper: PMC10977431
